Paper: PMC5355569
Source: Rummagene, which extracts columns of genes from supplementary tables. Genes are given as human symbols even where the study used another organism, and not in the table's order.

Column: mmc2.xlsx-G010_sig-test_id
Caption: gene with K054. A complete list of all ZIKV-altered genes can be found in **Table S1**  Table S1. Detailed Results from Transcriptome Analyses of Three hNSC Strains after ZIKV Infection, Related to Figures 4, 5, and 6
Genes (1745): AARS1 ABCA2 ABCA7 ABCB6 ABCD2 ABHD15 ABHD17C ABHD6 ABITRAM ACAN ACER3 ACTB ADAM10 ADAM12 ADAM19 ADAM23 ADAMTS14 ADAMTS15 ADAMTS16 ADAMTS9 ADAMTSL1 ADCY6 ADCY9 ADD3 ADGRB1 ADGRL1 ADH5 ADIPOR2 ADNP2 AFF1 AGAP2 AGFG2 AHCYL1 AHDC1 AHNAK AIFM1 AJM1 AKR1B1 AKT2 ALAS1 ALDH3A2 ALDH6A1 ALDH7A1 ALDOC ALG6 ALKBH3 AMDHD2 AMER1 AMN1 AMOTL2 ANKRD12 ANKRD13B ANKRD26 ANKRD36 ANKRD52 ANO1 ANO8 ANP32B AP4E1 APC2 APOE APOL6 ARC ARF6 ARHGAP1 ARHGAP11A ARHGAP11B ARHGAP23 ARHGAP29 ARHGAP33 ARHGAP39 ARHGAP5 ARHGDIA ARHGEF17 ARHGEF2 ARHGEF26 ARHGEF4 ARID1A ARL1 ARL4D ARMCX1 ARMCX6 ARMH4 ARNT2 ARRB2 ARRDC3 ARRDC4 ASAH1 ASCC2 ASNS ASXL2 ATAT1 ATF4 ATG2A ATIC ATOH8 ATP11A ATP13A2 ATP1B2 ATP1B3 ATP5F1D ATP5IF1 ATP6AP2 ATP6V0E1 ATP6V1A ATP6V1C1 ATP6V1E1 ATP6V1F ATP6V1G1 ATP6V1H ATXN10 ATXN2L ATXN3 ATXN7L3B B2M B3GAT1 B4GALNT3 B4GALT5 BACE1 BAG3 BAHCC1 BAMBI BANP BAZ2A BBC3 BBS2 BCAN BCAR3 BCAS3 BCL2L12 BCL2L13 BCL3 BCL6 BCL9 BCL9L BEX2 BLACAT1 BLMH BLVRB BMP10 BMPR2 BNC2 BNIP3 BOD1 BOP1 BPTF BRCA1 BRCA2 BRD3 BRD4 BRI3 BRPF3 BRSK2 BSDC1 BST2 BTBD10 BTF3L4 C11orf68 C12orf76 C1QL1 C1QTNF6 C1orf54 C21orf58 C4A C5orf63 C9orf72 CA14 CAB39L CABIN1 CABLES2 CACNB3 CACNG4 CACNG5 CACNG7 CADM4 CALB2 CALM2 CAMLG CAMTA2 CAPN15 CAPN2 CAPN5 CAPNS1 CAPZA2 CARHSP1 CARS1 CASC3 CASP2 CASQ1 CASTOR2 CAVIN1 CBARP CBL CBLN1 CBX2 CBX5 CBY1 CCDC102B CCDC137 CCDC184 CCDC40 CCDC61 CCDC7 CCDC90B CCDC92 CCL2 CCN1 CCNB1IP1 CCND1 CCND3 CCNG1 CCNH CCNI CCNL2 CCP110 CCPG1 CD24 CD44 CD47 CD74 CD81 CD82 CD99 CDADC1 CDC34 CDC42EP4 CDC50A CDC6 CDCA4 CDCA7 CDH24 CDH4 CDH6 CDK11B CDK16 CDK2 CDK20 CDK2AP2 CDKL2 CDKN1A CDR2L CDT1 CEBPB CEBPD CEBPG CELF1 CELSR1 CELSR2 CEND1 CENPW CEP112 CEP128 CEP135 CERS1 CHAC1 CHAF1A CHAF1B CHAMP1 CHD1 CHERP CHLSN CHMP2B CHMP4B CHMP5 CHPT1 CHRNA5 CHST2 CHTF18 CIAO2A CIAO2B CIART CIC CIITA CIMAP3 CIT CITED2 CITED4 CIZ1 CLASP2 CLASRP CLCN3 CLIC4 CLIP4 CLK1 CLK3 CLPTM1 CLSPN CLSTN1 CMIP CNN2 CNNM3 CNOT1 CNOT3 CNP CNTFR CNTNAP1 COA8 COBL COG7 COL11A1 COL23A1 COL26A1 COLGALT1 COMMD6 COMMD8 COPS2 COPS5 COPS6 COTL1 COX14 COX5A COX5B COX6B1 COX7A2L CPEB1 CPNE4 CPQ CPSF7 CPT1A CRAMP1 CRAT CRBN CREBBP CREBRF CRIP2 CROCC CRTC1 CSE1L CSK CSNK1D CSNK2A2 CSTB CTCF CTDSP1 CTDSPL CTH CTPS1 CTSH CTSL CTXN1 CUL3 CXCL12 CXCL14 CXCR4 CYB561 CYB5R3 CYP4V2 CYP51A1 CYSTM1 CYTH2 DAB2IP DACT2 DAG1 DAGLA DARS2 DCAF15 DCT DCTN3 DCTPP1 DDAH1 DDIT3 DDIT4 DDR2 DDX42 DDX46 DDX60 DGKG DGKH DGKZ DHRS11 DHRS13 DHX36 DHX38 DIAPH1 DIP2A DLC1 DLG5 DLX2 DMWD DNAAF10 DNAH14 DNAJB11 DNAJB4 DNAJC30 DNASE2 DNER DNM2 DNMT1 DNMT3A DNTTIP1 DOCK11 DOT1L DPAGT1 DPH5 DPH6 DPYSL5 DTX4 DUS1L DUSP6 DUSP7 DVL3 DYNC2I1 DYNLL2 E2F1 E2F2 E2F7 E2F8 EBF4 ECH1 ECI1 EDA2R EDC3 EDNRB EEF1G EEF2K EEFSEC EEPD1 EFEMP1 EFNA1 EFNB1 EFS EGF EGLN3 EGR1 EHBP1L1 EHD4 EIF2A EIF2AK2 EIF2S2 EIF3A EIF3E EIF3M EIF4A2 EIF4B EIF5A EIF5B EIPR1 ELAVL1 ELAVL3 ELAVL4 ELFN1 ELMO1 ELMOD1 ELP2 ELP4 EMC2 EMC7 EMD EME2 EMID1 EMP1 EMP2 EMSY ENGASE ENHO ENOPH1 ENTREP3 EP300 EP400 EPHA3 EPHA4 EPHB1 EPM2AIP1 EPN1 EPN2 EPRS1 EPS15L1 EPS8 ERCC2 ERGIC3 ERI1 ETV6 EVI5 EVL EXOG EZH2 FABP5 FAM111A FAM117B FAM120A FAM149A FAM161A FAM171A1 FAM171B FAM174A FAM181A FAM193A FAM20C FAM220A FAM222B FAM3C FAM43A FAM43B FANCC FANCE FANCF FANCG FARP1 FASN FBLN7 FBN1 FBN2 FBRSL1 FBXL16 FBXL2 FBXO38 FBXW9 FEZF2 FGD1 FGFBP3 FGFRL1 FHDC1 FHL2 FIBIN FIGNL2 FILIP1L FKBP3 FKBP5 FLCN FLNC FMN2 FN1 FNBP1 FNDC3B FNIP1 FOXG1 FOXN2 FOXRED2 FRA10AC1 FRMD4A FRRS1L FSD1 FTH1 FTL FUBP1 FUBP3 FURIN FUS FZD7 G6PC3 GABARAPL1 GABRG3 GADD45G GALNT1 GALNT2 GANAB GAPVD1 GAR1 GAS2L1 GASK1B GATAD2B GBF1 GBX2 GCC2 GCLM GCNA GDF15 GDPD2 GEM GGNBP2 GHITM GINS2 GIPC1 GJA1 GLI2 GLI3 GLRX5 GMCL1 GMDS GNA12 GNAO1 GNAS GNG7 GNPDA1 GNPDA2 GNS GOLGB1 GPATCH4 GPC2 GPC4 GPCPD1 GPD1 GPM6A GPNMB GPR107 GPR135 GPR88 GPRC5B GPT2 GRAMD1A GRIK1 GRIK3 GRIK5 GSN GSPT1 GSR GSTM4 GSX2 GTF2B GTF2E2 GTF2F1 GTF2F2 GTF2H1 GTF2IRD2B GTF3C6 GTPBP3 GUCY1A1 GUSB H1-10 H2AC11 H2AJ H2AZ2 H2BC12 H2BC17 H2BC18 H2BC5 H2BC9 H3C1 H3C11 H3C12 H3C2 H3C3 H3C6 H3C7 H4C13 H4C2 H4C3 H4C4 H4C5 H4C8 HAP1 HAPLN3 HAPLN4 HAS2 HAX1 HCFC1 HDAC2 HECTD4 HECW1 HEG1 HERPUD1 HES5 HGSNAT HIF1AN HIGD1A HINT1 HIP1 HIPK2 HIVEP1 HIVEP2 HLA-DOA HLA-DPB1 HLA-DRA HLA-DRB1 HLA-DRB5 HM13 HMGB4 HMGCS1 HMOX1 HNMT HNRNPA0 HNRNPA1 HNRNPA2B1 HNRNPA3 HNRNPAB HNRNPH1 HNRNPH3 HNRNPL HNRNPM HNRNPU HNRNPUL1 HOOK2 HP1BP3 HPF1 HPRT1 HS1BP3 HS3ST3B1 HSDL1 HSP90B1 HSPA13 HSPA1A HSPA1B HSPA4L HSPA5 HSPA6 HSPA8 HSPA9 HSPB1 HSPBAP1 HSPG2 HTATSF1 HTT HUWE1 IARS1 ICA1 ICAM1 ID2 ID3 IDI1 IFI44L IFI6 IFIT1 IFIT3 IFIT5 IFITM2 IFITM3 IFRD1 IGDCC3 IGDCC4 IGF1R IGFBP5 IGLON5 IL13RA1 IL33 ILF3 IMMT IMPDH1 INCENP INO80C INPP5B INPP5E INSM1 IPO7 IPO8 IPO9 IQCK IRS1 IRS2 ISCA1 ISG15 ITGA5 ITPRIP JDP2 JHY JMJD1C JUND JUP KANK2 KARS1 KAT2A KATNBL1 KCNAB3 KCND3 KCNF1 KCNG1 KCNH7 KCNIP2 KCNIP4 KCNJ4 KCNJ8 KCNN3 KDELR1 KDM2B KHDRBS1 KHSRP KIAA1217 KIAA1671 KIF18B KIF4A KITLG KLC1 KLF16 KLF3 KLF6 KLHDC8A KLHL21 KLHL24 KMT2B KPNA5 KRAS LAMA1 LAMA5 LAMP2 LAMTOR3 LAMTOR4 LAMTOR5 LATS1 LATS2 LCOR LDLRAD3 LDLRAD4 LEMD1 LENG8 LETM1 LFNG LGI2 LGR4 LIFR LIMK1 LIMS1 LIPE LIPG LNPK LNX2 LOXL4 LPCAT2 LPCAT4 LRCH4 LRP1 LRRC45 LRRC4C LRRTM3 LSM14A LSM7 LTBP1 LTBP3 LTBP4 LYSMD3 LYST M6PR MACROH2A1 MAGED1 MAGED2 MAL MAML1 MAN1C1 MAN2A2 MANBA MAOB MAP1LC3B MAP1S MAP2K4 MAP2K5 MAP3K9 MAPK1 MAPK6 MAPK9 MAPKAPK3 MAPKBP1 MARCKSL1 MARK2 MASP1 MAST2 MAST3 MAT2B MATCAP1 MATN2 MBOAT1 MBOAT7 MCM3AP MCM4 MCM6 MCRIP1 MDC1 MED14 MED15 MED16 MED25 MED28 MFSD12 MFSD6 MGAT5 MGRN1 MICU1 MID1IP1 MIDN MKI67 MKKS MLLT1 MLLT6 MLXIP MMP16 MMP2 MNAT1 MNS1 MOB3A MON1B MPHOSPH8 MPND MPZL1 MRPL30 MRPL58 MRPS33 MRPS35 MRPS6 MRTFB MSI1 MSMO1 MSRB1 MSRB3 MTA1 MTCL1 MTHFD2 MTMR1 MTMR6 MTSS2 MTTP MUC3A MVD MX1 MXI1 MYBL2 MYD88 MYDGF MYH14 MYH9 MYO1C MYO5C MYO9B MYORG N4BP2L2 NACC2 NADSYN1 NAMPT NANOS1 NAP1L3 NAPG NARS1 NASP NATD1 NBEAL2 NCAPD3 NCKAP5L NCLN NCOA3 NCOA6 NCOA7 NCOR2 NDFIP1 NDOR1 NDRG4 NDUFB5 NECAP1 NEK6 NEK9 NEO1 NETO1 NETO2 NEU1 NFAT5 NFATC2IP NFE2L1 NFIA NFIC NFIX NFYA NHERF2 NICOL1 NID1 NISCH NKD1 NLGN2 NLGN3 NLGN4X NLRC5 NMD3 NOAZFP NOC2L NOC4L NOG NOP14 NOP16 NOTCH1 NOTCH2 NOTCH3 NPDC1 NPHP4 NPLOC4 NPY NPY2R NQO1 NR1D2 NR4A1 NRBP2 NRGN NRM NRSN2 NSMCE2 NSUN2 NT5DC2 NT5E NTN3 NTNG2 NTRK3 NUCLEOLIN NUDC NUDT14 NUDT16L1 NUMBL NUP133 NUP210 NUP214 NUPR1 NVL NXF1 NXPH1 OARD1 OAS3 OAT OAZ1 ODC1 OGT OLIG1 OPCML OR4D10 OR52N2 OR5B21 ORAI1 ORC1 OSBP OSBPL3 OSBPL5 OSGIN1 OSGIN2 OSMR OSTF1 OTUD4 OTX1 OXR1 P3H3 P4HA2 PABPC1 PABPC1L PABPC4 PABPN1 PACC1 PAK2 PAK4 PALM2AKAP2 PARL PARP1 PARP2 PBRM1 PCDH8 PCK2 PCLAF PCNT PCNX3 PCYT2 PDCD4 PDIA6 PEA15 PEAK1 PEG10 PEG3 PEX2 PFAS PFDN4 PFDN5 PFDN6 PFN1 PGAM5 PGD PGP PGS1 PHACTR4 PHF12 PHF13 PHGDH PHLDA3 PHLDB1 PHLPP1 PHLPP2 PHRF1 PI4KA PIAS2 PICK1 PIERCE1 PIF1 PIGM PIGT PIGZ PIK3IP1 PIK3R2 PIP4P2 PIP5K1C PIR PITPNA PITPNM1 PJA1 PKDCC PKIA PKN3 PLA2G3 PLAAT3 PLAGL2 PLCE1 PLCH1 PLD1 PLEKHA4 PLEKHG2 PLEKHG4B PLEKHO2 PLIN3 PLK1 PLP2 PLPP2 PLPPR2 PLS3 PLXNA1 PLXNA3 PLXNB2 PLXNB3 PLXND1 PMPCA PMPCB PMVK PNMA1 PNN PNPLA2 PNPLA3 PNPLA8 PNRC1 PODXL POGLUT3 POGZ POLA1 POLA2 POLB POLE POLR1D POLR2D POLR2E POLR3D POLRMT POP7 POU3F2 PPARD PPFIA3 PPP1R10 PPP1R12B PPP1R14C PPP1R15A PPP1R16A PPP1R3B PPP1R3E PPP2R2A PPP2R3A PPP2R5E PPP3CA PPP3R1 PPP4C PPP4R3A PPRC1 PRAF2 PRAG1 PRCC PRDM16 PRDM2 PRELID1 PREP PRKAB2 PRKACA PRKCD PRKDC PRMT6 PRNP PROX1 PRR11 PRR12 PRRC2A PRRC2B PRRT2 PRSS23 PRXL2B PSAT1 PSEN1 PSKH1 PSMD12 PSMD2 PSME3 PSPH PTBP1 PTCH1 PTGDS PTGES3 PTMS PTOV1 PTP4A3 PTPN12 PTPN18 PTPN21 PTPN3 PTPN9 PXDC1 PXDN PYCR3 PYGO2 PYURF QDPR QRICH1 QRICH2 QSOX1 R3HDM1 R3HDM4 RAB14 RAB1A RAB21 RAB29 RAB32 RAB36 RAB3D RAB3IL1 RAB7A RAB9A RABGAP1 RABGGTB RABIF RAC1 RACK1 RALGAPA2 RALY RAP1GAP RAP1GAP2 RAP2B RARA RASEF RAVER1 RB1CC1 RBL1 RBM15 RBM25 RBMS3 RCC2 RCN2 RCOR1 RDM1 REC8 RECQL4 RELA RELT RENBP RERE REXO1 RFC2 RFX1 RFX2 RGL1 RGS16 RGS17 RHBDL2 RHOB RHOJ RHPN1 RIMS3 RIOK3 RIPK1 RIT1 RLF RND2 RND3 RNF14 RNF168 RNF185 RNF26 RNF44 RNFT2 RNPEPL1 ROCK2 RPA1 RPA2 RPE65 RPL12 RPL13A RPL17 RPL18 RPL19 RPL24 RPL26 RPL27 RPL29 RPL3 RPL31 RPL34 RPL35A RPL36 RPL39 RPL4 RPL5 RPL9 RPLP0 RPLP1 RPRD1B RPS10 RPS15A RPS16 RPS18 RPS19 RPS2 RPS24 RPS27 RPS29 RPS3A RPS5 RPS6 RPS6KA1 RPS7 RPS8 RPS9 RPSA RPUSD1 RRAGA RRAGB RRAGC RRAGD RRBP1 RREB1 RRM2 RRP8 RSL24D1 RTF1 RTL10 RTL5 RTL8A RTL8B RTL8C RTN4R RUNDC3A RUNX2 S100A10 S1PR1 SAFB SAFB2 SALL1 SALL3 SAMD1 SAMD10 SAMD4B SAMD9L SAP130 SART1 SAT1 SBK1 SBNO2 SCAF1 SCAF4 SCAMP4 SCARB1 SCARF2 SCFD1 SCG2 SCGN SCN3A SCNN1B SCPEP1 SCRIB SDC4 SDCBP SDF2L1 SDHB SDHC SDHD SDSL SEC16A SELENON SEMA3A SEMA3B SEMA6A SEMA6C SEPHS2 SEPTIN3 SESN1 SESN2 SETD1A SETD7 SF1 SF3A2 SF3B4 SFRP1 SGCB SGO1 SGPL1 SGTA SH3BGRL3 SH3D19 SH3GL1 SH3PXD2B SH3RF3 SHANK3 SHC2 SHCBP1 SHFL SHISA9 SHKBP1 SHMT2 SIN3A SINHCAF SIPA1 SIPA1L3 SIRPA SKI SKP1 SLAIN2 SLC12A4 SLC16A13 SLC16A14 SLC16A9 SLC18A1 SLC1A5 SLC25A10 SLC25A23 SLC25A30 SLC25A38 SLC25A44 SLC25A51 SLC25A6 SLC26A7 SLC29A2 SLC2A4RG SLC30A4 SLC32A1 SLC35C1 SLC35D4 SLC35E2B SLC35F3 SLC38A1 SLC38A2 SLC38A3 SLC39A1 SLC39A13 SLC39A14 SLC3A2 SLC44A1 SLC47A2 SLC5A3 SLC6A9 SLC71A1 SLC71A2 SLC7A11 SLC7A5 SLC9A1 SLIT2 SLX4 SMAD3 SMARCA4 SMARCA5 SMC1A SMC3 SMIM20 SMIM29 SMOC1 SMOX SNAPC4 SNF8 SNRPA1 SNRPF SNTB1 SNURF SNX1 SOCS3 SOCS4 SON SORBS2 SORBS3 SORT1 SOX11 SOX12 SOX4 SOX9 SP110 SPACA6 SPART SPATA20 SPCS2 SPIN4 SPON1 SPP1 SPPL3 SPRED2 SPRED3 SPRY1 SPRY4 SPTLC2 SPTSSA SQSTM1 SRCAP SRGAP1 SRGAP2 SRM SRRM1 SRRM2 SRSF4 SRSF9 SRXN1 SSBP3 SSH1 ST13 ST3GAL4 ST8SIA3 STARD3NL STAT3 STEAP3 STIM1 STK10 STK35 STMN4 STMP1 STRIP2 STS STX12 STX3 SUFU SUGP2 SUPT6H SURF6 SUV39H1 SYMPK SYNDIG1 SYNE1 SYNE3 SYNGAP1 SYNGR2 SYNPR SYNRG SYT12 SYT14 SZRD1 TAB2 TACC2 TACC3 TAF15 TAF3 TAF4 TALDO1 TANC2 TARDBP TARS1 TBC1D2B TBCD TBK1 TCEA1 TCEA2 TCEAL7 TCEAL8 TCF19 TCF4 TCIM TCOF1 TDRP TEAD4 TECPR2 TECR TEDC1 TEDC2 TEF TELO2 TENT5B TERF2 TFCP2 TFDP1 TFRC TGFB1I1 TGFBR2 THBS1 THBS2 THSD1 TICRR TIMELESS TIMM44 TIMP2 TJP2 TLCD3A TLCD5 TLNRD1 TM9SF3 TMED2 TMEM109 TMEM120B TMEM126B TMEM131 TMEM132E TMEM135 TMEM158 TMEM160 TMEM164 TMEM184B TMEM192 TMEM214 TMEM38B TMEM44 TMEM54 TMEM86A TMEM9B TNIK TNKS2 TNRC18 TNRC6A TNRC6C TOM1L2 TONSL TP53 TP53I11 TP53INP2 TPD52 TPRN TPX2 TRA2B TRABD TRAM2 TRAPPC1 TRAPPC14 TRAPPC6A TRIB3 TRIM16 TRIM22 TRIM28 TRIM56 TRMT9B TRNT1 TRPC4AP TRRAP TRUB1 TSC22D1 TSC22D3 TSEN15 TSPAN17 TSR2 TTC17 TTC9 TTYH3 TUBE1 TUBGCP3 TUSC2 TWF1 TXNRD1 TYMS UAP1L1 UBA1 UBAP2 UBASH3B UBC UBE2E1 UBE2J2 UBE2M UBE2O UBE2Q1 UBQLN1 UBQLN2 UBR4 UBXN11 UBXN6 UCHL1 UCP2 UFD1 UFM1 UHRF1 ULK1 UNC119B UNC45A UNC5B USP2 USP32 USP48 UST UTY VAMP2 VAT1 VAT1L VBP1 VCAM1 VEGFA VGLL3 VLDLR VPS11 VPS26C VPS29 VPS37A VPS41 VPS8 WARS1 WASF2 WBP11 WDFY1 WDR45B WDR47 WDR5 WDR62 WDR76 WDR90 WDTC1 WIPF1 WIZ WNK1 WWP2 WWTR1 XPOT XYLT1 YARS1 YBX3 YIPF3 YLPM1 YTHDF2 YTHDF3 YWHAG ZBED4 ZBTB45 ZBTB6 ZBTB7B ZBTB9 ZC3H13 ZC3H18 ZC3H3 ZC3H4 ZC3H7A ZCCHC24 ZCCHC3 ZCCHC4 ZDHHC16 ZDHHC5 ZDHHC8 ZFP36L2 ZMAT3 ZMAT4 ZMIZ1 ZMIZ2 ZNF142 ZNF217 ZNF222 ZNF25 ZNF274 ZNF32 ZNF322 ZNF362 ZNF396 ZNF398 ZNF407 ZNF419 ZNF423 ZNF433 ZNF44 ZNF441 ZNF445 ZNF462 ZNF470 ZNF507 ZNF526 ZNF579 ZNF580 ZNF618 ZNF627 ZNF628 ZNF630 ZNF674 ZNF703 ZNF713 ZNF775 ZNF787 ZNF827 ZNF844 ZNF865 ZNF878 ZNF92 ZSWIM4 ZWINT ZYX

Column: mmc2.xlsx-G010_sig-gene_id; mmc2.xlsx-G010_sig-gene
Genes (1744): AARS1 ABCA2 ABCA7 ABCB6 ABCD2 ABHD15 ABHD17C ABHD6 ABITRAM ACAN ACER3 ACTB ADAM10 ADAM12 ADAM19 ADAM23 ADAMTS14 ADAMTS15 ADAMTS16 ADAMTS9 ADAMTSL1 ADCY6 ADCY9 ADD3 ADGRB1 ADGRL1 ADH5 ADIPOR2 ADNP2 AFF1 AGAP2 AGFG2 AHCYL1 AHDC1 AHNAK AIFM1 AJM1 AKR1B1 AKT2 ALAS1 ALDH3A2 ALDH6A1 ALDH7A1 ALDOC ALG6 ALKBH3 AMDHD2 AMER1 AMN1 AMOTL2 ANKRD12 ANKRD13B ANKRD26 ANKRD36 ANKRD52 ANO1 ANO8 ANP32B AP4E1 APC2 APOE APOL6 ARC ARF6 ARHGAP1 ARHGAP11A ARHGAP11B ARHGAP23 ARHGAP29 ARHGAP33 ARHGAP39 ARHGAP5 ARHGDIA ARHGEF17 ARHGEF2 ARHGEF26 ARHGEF4 ARID1A ARL1 ARL4D ARMCX1 ARMCX6 ARMH4 ARNT2 ARRB2 ARRDC3 ARRDC4 ASAH1 ASCC2 ASNS ASXL2 ATAT1 ATF4 ATG2A ATIC ATOH8 ATP11A ATP13A2 ATP1B2 ATP1B3 ATP5F1D ATP5IF1 ATP6AP2 ATP6V0E1 ATP6V1A ATP6V1C1 ATP6V1E1 ATP6V1F ATP6V1G1 ATP6V1H ATXN10 ATXN2L ATXN3 ATXN7L3B B2M B3GAT1 B4GALNT3 B4GALT5 BACE1 BAG3 BAHCC1 BAMBI BANP BAZ2A BBC3 BBS2 BCAN BCAR3 BCAS3 BCL2L12 BCL2L13 BCL3 BCL6 BCL9 BCL9L BEX2 BLACAT1 BLMH BLVRB BMP10 BMPR2 BNC2 BNIP3 BOD1 BOP1 BPTF BRCA1 BRCA2 BRD3 BRD4 BRI3 BRPF3 BRSK2 BSDC1 BST2 BTBD10 BTF3L4 C11orf68 C12orf76 C1QL1 C1QTNF6 C1orf54 C21orf58 C5orf63 C9orf72 CA14 CAB39L CABIN1 CABLES2 CACNB3 CACNG4 CACNG5 CACNG7 CADM4 CALB2 CALM2 CAMLG CAMTA2 CAPN15 CAPN2 CAPN5 CAPNS1 CAPZA2 CARHSP1 CARS1 CASC3 CASP2 CASQ1 CASTOR2 CAVIN1 CBARP CBL CBLN1 CBX2 CBX5 CBY1 CCDC102B CCDC137 CCDC184 CCDC40 CCDC61 CCDC7 CCDC90B CCDC92 CCL2 CCN1 CCNB1IP1 CCND1 CCND3 CCNG1 CCNH CCNI CCNL2 CCP110 CCPG1 CD24 CD44 CD47 CD74 CD81 CD82 CD99 CDADC1 CDC34 CDC42EP4 CDC50A CDC6 CDCA4 CDCA7 CDH24 CDH4 CDH6 CDK11B CDK16 CDK2 CDK20 CDK2AP2 CDKL2 CDKN1A CDR2L CDT1 CEBPB CEBPD CEBPG CELF1 CELSR1 CELSR2 CEND1 CENPW CEP112 CEP128 CEP135 CERS1 CHAC1 CHAF1A CHAF1B CHAMP1 CHD1 CHERP CHLSN CHMP2B CHMP4B CHMP5 CHPT1 CHRNA5 CHST2 CHTF18 CIAO2A CIAO2B CIART CIC CIITA CIMAP3 CIT CITED2 CITED4 CIZ1 CLASP2 CLASRP CLCN3 CLIC4 CLIP4 CLK1 CLK3 CLPTM1 CLSPN CLSTN1 CMIP CNN2 CNNM3 CNOT1 CNOT3 CNP CNTFR CNTNAP1 COA8 COBL COG7 COL11A1 COL23A1 COL26A1 COLGALT1 COMMD6 COMMD8 COPS2 COPS5 COPS6 COTL1 COX14 COX5A COX5B COX6B1 COX7A2L CPEB1 CPNE4 CPQ CPSF7 CPT1A CRAMP1 CRAT CRBN CREBBP CREBRF CRIP2 CROCC CRTC1 CSE1L CSK CSNK1D CSNK2A2 CSTB CTCF CTDSP1 CTDSPL CTH CTPS1 CTSH CTSL CTXN1 CUL3 CXCL12 CXCL14 CXCR4 CYB561 CYB5R3 CYP4V2 CYP51A1 CYSTM1 CYTH2 DAB2IP DACT2 DAG1 DAGLA DARS2 DCAF15 DCT DCTN3 DCTPP1 DDAH1 DDIT3 DDIT4 DDR2 DDX42 DDX46 DDX60 DGKG DGKH DGKZ DHRS11 DHRS13 DHX36 DHX38 DIAPH1 DIP2A DLC1 DLG5 DLX2 DMWD DNAAF10 DNAH14 DNAJB11 DNAJB4 DNAJC30 DNASE2 DNER DNM2 DNMT1 DNMT3A DNTTIP1 DOCK11 DOT1L DPAGT1 DPH5 DPH6 DPYSL5 DTX4 DUS1L DUSP6 DUSP7 DVL3 DYNC2I1 DYNLL2 E2F1 E2F2 E2F7 E2F8 EBF4 ECH1 ECI1 EDA2R EDC3 EDNRB EEF1G EEF2K EEFSEC EEPD1 EFEMP1 EFNA1 EFNB1 EFS EGF EGLN3 EGR1 EHBP1L1 EHD4 EIF2A EIF2AK2 EIF2S2 EIF3A EIF3E EIF3M EIF4A2 EIF4B EIF5A EIF5B EIPR1 ELAVL1 ELAVL3 ELAVL4 ELFN1 ELMO1 ELMOD1 ELP2 ELP4 EMC2 EMC7 EMD EME2 EMID1 EMP1 EMP2 EMSY ENGASE ENHO ENOPH1 ENTREP3 EP300 EP400 EPHA3 EPHA4 EPHB1 EPM2AIP1 EPN1 EPN2 EPRS1 EPS15L1 EPS8 ERCC2 ERGIC3 ERI1 ETV6 EVI5 EVL EXOG EZH2 FABP5 FAM111A FAM117B FAM120A FAM149A FAM161A FAM171A1 FAM171B FAM174A FAM181A FAM193A FAM20C FAM220A FAM222B FAM3C FAM43A FAM43B FANCC FANCE FANCF FANCG FARP1 FASN FBLN7 FBN1 FBN2 FBRSL1 FBXL16 FBXL2 FBXO38 FBXW9 FEZF2 FGD1 FGFBP3 FGFRL1 FHDC1 FHL2 FIBIN FIGNL2 FILIP1L FKBP3 FKBP5 FLCN FLNC FMN2 FN1 FNBP1 FNDC3B FNIP1 FOXG1 FOXN2 FOXRED2 FRA10AC1 FRMD4A FRRS1L FSD1 FTH1 FTL FUBP1 FUBP3 FURIN FUS FZD7 G6PC3 GABARAPL1 GABRG3 GADD45G GALNT1 GALNT2 GANAB GAPVD1 GAR1 GAS2L1 GASK1B GATAD2B GBF1 GBX2 GCC2 GCLM GCNA GDF15 GDPD2 GEM GGNBP2 GHITM GINS2 GIPC1 GJA1 GLI2 GLI3 GLRX5 GMCL1 GMDS GNA12 GNAO1 GNAS GNG7 GNPDA1 GNPDA2 GNS GOLGB1 GPATCH4 GPC2 GPC4 GPCPD1 GPD1 GPM6A GPNMB GPR107 GPR135 GPR88 GPRC5B GPT2 GRAMD1A GRIK1 GRIK3 GRIK5 GSN GSPT1 GSR GSTM4 GSX2 GTF2B GTF2E2 GTF2F1 GTF2F2 GTF2H1 GTF2IRD2B GTF3C6 GTPBP3 GUCY1A1 GUSB H1-10 H2AC11 H2AJ H2AZ2 H2BC12 H2BC17 H2BC18 H2BC5 H2BC9 H3C1 H3C11 H3C12 H3C2 H3C3 H3C6 H3C7 H4C13 H4C2 H4C3 H4C4 H4C5 H4C8 HAP1 HAPLN3 HAPLN4 HAS2 HAX1 HCFC1 HDAC2 HECTD4 HECW1 HEG1 HERPUD1 HES5 HGSNAT HIF1AN HIGD1A HINT1 HIP1 HIPK2 HIVEP1 HIVEP2 HLA-DOA HLA-DPB1 HLA-DRA HLA-DRB1 HLA-DRB5 HM13 HMGB4 HMGCS1 HMOX1 HNMT HNRNPA0 HNRNPA1 HNRNPA2B1 HNRNPA3 HNRNPAB HNRNPH1 HNRNPH3 HNRNPL HNRNPM HNRNPU HNRNPUL1 HOOK2 HP1BP3 HPF1 HPRT1 HS1BP3 HS3ST3B1 HSDL1 HSP90B1 HSPA13 HSPA1A HSPA1B HSPA4L HSPA5 HSPA6 HSPA8 HSPA9 HSPB1 HSPBAP1 HSPG2 HTATSF1 HTT HUWE1 IARS1 ICA1 ICAM1 ID2 ID3 IDI1 IFI44L IFI6 IFIT1 IFIT3 IFIT5 IFITM2 IFITM3 IFRD1 IGDCC3 IGDCC4 IGF1R IGFBP5 IGLON5 IL13RA1 IL33 ILF3 IMMT IMPDH1 INCENP INO80C INPP5B INPP5E INSM1 IPO7 IPO8 IPO9 IQCK IRS1 IRS2 ISCA1 ISG15 ITGA5 ITPRIP JDP2 JHY JMJD1C JUND JUP KANK2 KARS1 KAT2A KATNBL1 KCNAB3 KCND3 KCNF1 KCNG1 KCNH7 KCNIP2 KCNIP4 KCNJ4 KCNJ8 KCNN3 KDELR1 KDM2B KHDRBS1 KHSRP KIAA1217 KIAA1671 KIF18B KIF4A KITLG KLC1 KLF16 KLF3 KLF6 KLHDC8A KLHL21 KLHL24 KMT2B KPNA5 KRAS LAMA1 LAMA5 LAMP2 LAMTOR3 LAMTOR4 LAMTOR5 LATS1 LATS2 LCOR LDLRAD3 LDLRAD4 LEMD1 LENG8 LETM1 LFNG LGI2 LGR4 LIFR LIMK1 LIMS1 LIPE LIPG LNPK LNX2 LOXL4 LPCAT2 LPCAT4 LRCH4 LRP1 LRRC45 LRRC4C LRRTM3 LSM14A LSM7 LTBP1 LTBP3 LTBP4 LYSMD3 LYST M6PR MACROH2A1 MAGED1 MAGED2 MAL MAML1 MAN1C1 MAN2A2 MANBA MAOB MAP1LC3B MAP1S MAP2K4 MAP2K5 MAP3K9 MAPK1 MAPK6 MAPK9 MAPKAPK3 MAPKBP1 MARCKSL1 MARK2 MASP1 MAST2 MAST3 MAT2B MATCAP1 MATN2 MBOAT1 MBOAT7 MCM3AP MCM4 MCM6 MCRIP1 MDC1 MED14 MED15 MED16 MED25 MED28 MFSD12 MFSD6 MGAT5 MGRN1 MICU1 MID1IP1 MIDN MKI67 MKKS MLLT1 MLLT6 MLXIP MMP16 MMP2 MNAT1 MNS1 MOB3A MON1B MPHOSPH8 MPND MPZL1 MRPL30 MRPL58 MRPS33 MRPS35 MRPS6 MRTFB MSI1 MSMO1 MSRB1 MSRB3 MTA1 MTCL1 MTHFD2 MTMR1 MTMR6 MTSS2 MTTP MUC3A MVD MX1 MXI1 MYBL2 MYD88 MYDGF MYH14 MYH9 MYO1C MYO5C MYO9B MYORG N4BP2L2 NACC2 NADSYN1 NAMPT NANOS1 NAP1L3 NAPG NARS1 NASP NATD1 NBEAL2 NCAPD3 NCKAP5L NCLN NCOA3 NCOA6 NCOA7 NCOR2 NDFIP1 NDOR1 NDRG4 NDUFB5 NECAP1 NEK6 NEK9 NEO1 NETO1 NETO2 NEU1 NFAT5 NFATC2IP NFE2L1 NFIA NFIC NFIX NFYA NHERF2 NICOL1 NID1 NISCH NKD1 NLGN2 NLGN3 NLGN4X NLRC5 NMD3 NOAZFP NOC2L NOC4L NOG NOP14 NOP16 NOTCH1 NOTCH2 NOTCH3 NPDC1 NPHP4 NPLOC4 NPY NPY2R NQO1 NR1D2 NR4A1 NRBP2 NRGN NRM NRSN2 NSMCE2 NSUN2 NT5DC2 NT5E NTN3 NTNG2 NTRK3 NUCLEOLIN NUDC NUDT14 NUDT16L1 NUMBL NUP133 NUP210 NUP214 NUPR1 NVL NXF1 NXPH1 OARD1 OAS3 OAT OAZ1 ODC1 OGT OLIG1 OPCML OR4D10 OR52N2 OR5B21 ORAI1 ORC1 OSBP OSBPL3 OSBPL5 OSGIN1 OSGIN2 OSMR OSTF1 OTUD4 OTX1 OXR1 P3H3 P4HA2 PABPC1 PABPC1L PABPC4 PABPN1 PACC1 PAK2 PAK4 PALM2AKAP2 PARL PARP1 PARP2 PBRM1 PCDH8 PCK2 PCLAF PCNT PCNX3 PCYT2 PDCD4 PDIA6 PEA15 PEAK1 PEG10 PEG3 PEX2 PFAS PFDN4 PFDN5 PFDN6 PFN1 PGAM5 PGD PGP PGS1 PHACTR4 PHF12 PHF13 PHGDH PHLDA3 PHLDB1 PHLPP1 PHLPP2 PHRF1 PI4KA PIAS2 PICK1 PIERCE1 PIF1 PIGM PIGT PIGZ PIK3IP1 PIK3R2 PIP4P2 PIP5K1C PIR PITPNA PITPNM1 PJA1 PKDCC PKIA PKN3 PLA2G3 PLAAT3 PLAGL2 PLCE1 PLCH1 PLD1 PLEKHA4 PLEKHG2 PLEKHG4B PLEKHO2 PLIN3 PLK1 PLP2 PLPP2 PLPPR2 PLS3 PLXNA1 PLXNA3 PLXNB2 PLXNB3 PLXND1 PMPCA PMPCB PMVK PNMA1 PNN PNPLA2 PNPLA3 PNPLA8 PNRC1 PODXL POGLUT3 POGZ POLA1 POLA2 POLB POLE POLR1D POLR2D POLR2E POLR3D POLRMT POP7 POU3F2 PPARD PPFIA3 PPP1R10 PPP1R12B PPP1R14C PPP1R15A PPP1R16A PPP1R3B PPP1R3E PPP2R2A PPP2R3A PPP2R5E PPP3CA PPP3R1 PPP4C PPP4R3A PPRC1 PRAF2 PRAG1 PRCC PRDM16 PRDM2 PRELID1 PREP PRKAB2 PRKACA PRKCD PRKDC PRMT6 PRNP PROX1 PRR11 PRR12 PRRC2A PRRC2B PRRT2 PRSS23 PRXL2B PSAT1 PSEN1 PSKH1 PSMD12 PSMD2 PSME3 PSPH PTBP1 PTCH1 PTGDS PTGES3 PTMS PTOV1 PTP4A3 PTPN12 PTPN18 PTPN21 PTPN3 PTPN9 PXDC1 PXDN PYCR3 PYGO2 PYURF QDPR QRICH1 QRICH2 QSOX1 R3HDM1 R3HDM4 RAB14 RAB1A RAB21 RAB29 RAB32 RAB36 RAB3D RAB3IL1 RAB7A RAB9A RABGAP1 RABGGTB RABIF RAC1 RACK1 RALGAPA2 RALY RAP1GAP RAP1GAP2 RAP2B RARA RASEF RAVER1 RB1CC1 RBL1 RBM15 RBM25 RBMS3 RCC2 RCN2 RCOR1 RDM1 REC8 RECQL4 RELA RELT RENBP RERE REXO1 RFC2 RFX1 RFX2 RGL1 RGS16 RGS17 RHBDL2 RHOB RHOJ RHPN1 RIMS3 RIOK3 RIPK1 RIT1 RLF RND2 RND3 RNF14 RNF168 RNF185 RNF26 RNF44 RNFT2 RNPEPL1 ROCK2 RPA1 RPA2 RPE65 RPL12 RPL13A RPL17 RPL18 RPL19 RPL24 RPL26 RPL27 RPL29 RPL3 RPL31 RPL34 RPL35A RPL36 RPL39 RPL4 RPL5 RPL9 RPLP0 RPLP1 RPRD1B RPS10 RPS15A RPS16 RPS18 RPS19 RPS2 RPS24 RPS27 RPS29 RPS3A RPS5 RPS6 RPS6KA1 RPS7 RPS8 RPS9 RPSA RPUSD1 RRAGA RRAGB RRAGC RRAGD RRBP1 RREB1 RRM2 RRP8 RSL24D1 RTF1 RTL10 RTL5 RTL8A RTL8B RTL8C RTN4R RUNDC3A RUNX2 S100A10 S1PR1 SAFB SAFB2 SALL1 SALL3 SAMD1 SAMD10 SAMD4B SAMD9L SAP130 SART1 SAT1 SBK1 SBNO2 SCAF1 SCAF4 SCAMP4 SCARB1 SCARF2 SCFD1 SCG2 SCGN SCN3A SCNN1B SCPEP1 SCRIB SDC4 SDCBP SDF2L1 SDHB SDHC SDHD SDSL SEC16A SELENON SEMA3A SEMA3B SEMA6A SEMA6C SEPHS2 SEPTIN3 SESN1 SESN2 SETD1A SETD7 SF1 SF3A2 SF3B4 SFRP1 SGCB SGO1 SGPL1 SGTA SH3BGRL3 SH3D19 SH3GL1 SH3PXD2B SH3RF3 SHANK3 SHC2 SHCBP1 SHFL SHISA9 SHKBP1 SHMT2 SIN3A SINHCAF SIPA1 SIPA1L3 SIRPA SKI SKP1 SLAIN2 SLC12A4 SLC16A13 SLC16A14 SLC16A9 SLC18A1 SLC1A5 SLC25A10 SLC25A23 SLC25A30 SLC25A38 SLC25A44 SLC25A51 SLC25A6 SLC26A7 SLC29A2 SLC2A4RG SLC30A4 SLC32A1 SLC35C1 SLC35D4 SLC35E2B SLC35F3 SLC38A1 SLC38A2 SLC38A3 SLC39A1 SLC39A13 SLC39A14 SLC3A2 SLC44A1 SLC47A2 SLC5A3 SLC6A9 SLC71A1 SLC71A2 SLC7A11 SLC7A5 SLC9A1 SLIT2 SLX4 SMAD3 SMARCA4 SMARCA5 SMC1A SMC3 SMIM20 SMIM29 SMOC1 SMOX SNAPC4 SNF8 SNRPA1 SNRPF SNTB1 SNURF SNX1 SOCS3 SOCS4 SON SORBS2 SORBS3 SORT1 SOX11 SOX12 SOX4 SOX9 SP110 SPACA6 SPART SPATA20 SPCS2 SPIN4 SPON1 SPP1 SPPL3 SPRED2 SPRED3 SPRY1 SPRY4 SPTLC2 SPTSSA SQSTM1 SRCAP SRGAP1 SRGAP2 SRM SRRM1 SRRM2 SRSF4 SRSF9 SRXN1 SSBP3 SSH1 ST13 ST3GAL4 ST8SIA3 STARD3NL STAT3 STEAP3 STIM1 STK10 STK35 STMN4 STMP1 STRIP2 STS STX12 STX3 SUFU SUGP2 SUPT6H SURF6 SUV39H1 SYMPK SYNDIG1 SYNE1 SYNE3 SYNGAP1 SYNGR2 SYNPR SYNRG SYT12 SYT14 SZRD1 TAB2 TACC2 TACC3 TAF15 TAF3 TAF4 TALDO1 TANC2 TARDBP TARS1 TBC1D2B TBCD TBK1 TCEA1 TCEA2 TCEAL7 TCEAL8 TCF19 TCF4 TCIM TCOF1 TDRP TEAD4 TECPR2 TECR TEDC1 TEDC2 TEF TELO2 TENT5B TERF2 TFCP2 TFDP1 TFRC TGFB1I1 TGFBR2 THBS1 THBS2 THSD1 TICRR TIMELESS TIMM44 TIMP2 TJP2 TLCD3A TLCD5 TLNRD1 TM9SF3 TMED2 TMEM109 TMEM120B TMEM126B TMEM131 TMEM132E TMEM135 TMEM158 TMEM160 TMEM164 TMEM184B TMEM192 TMEM214 TMEM38B TMEM44 TMEM54 TMEM86A TMEM9B TNIK TNKS2 TNRC18 TNRC6A TNRC6C TOM1L2 TONSL TP53 TP53I11 TP53INP2 TPD52 TPRN TPX2 TRA2B TRABD TRAM2 TRAPPC1 TRAPPC14 TRAPPC6A TRIB3 TRIM16 TRIM22 TRIM28 TRIM56 TRMT9B TRNT1 TRPC4AP TRRAP TRUB1 TSC22D1 TSC22D3 TSEN15 TSPAN17 TSR2 TTC17 TTC9 TTYH3 TUBE1 TUBGCP3 TUSC2 TWF1 TXNRD1 TYMS UAP1L1 UBA1 UBAP2 UBASH3B UBC UBE2E1 UBE2J2 UBE2M UBE2O UBE2Q1 UBQLN1 UBQLN2 UBR4 UBXN11 UBXN6 UCHL1 UCP2 UFD1 UFM1 UHRF1 ULK1 UNC119B UNC45A UNC5B USP2 USP32 USP48 UST UTY VAMP2 VAT1 VAT1L VBP1 VCAM1 VEGFA VGLL3 VLDLR VPS11 VPS26C VPS29 VPS37A VPS41 VPS8 WARS1 WASF2 WBP11 WDFY1 WDR45B WDR47 WDR5 WDR62 WDR76 WDR90 WDTC1 WIPF1 WIZ WNK1 WWP2 WWTR1 XPOT XYLT1 YARS1 YBX3 YIPF3 YLPM1 YTHDF2 YTHDF3 YWHAG ZBED4 ZBTB45 ZBTB6 ZBTB7B ZBTB9 ZC3H13 ZC3H18 ZC3H3 ZC3H4 ZC3H7A ZCCHC24 ZCCHC3 ZCCHC4 ZDHHC16 ZDHHC5 ZDHHC8 ZFP36L2 ZMAT3 ZMAT4 ZMIZ1 ZMIZ2 ZNF142 ZNF217 ZNF222 ZNF25 ZNF274 ZNF32 ZNF322 ZNF362 ZNF396 ZNF398 ZNF407 ZNF419 ZNF423 ZNF433 ZNF44 ZNF441 ZNF445 ZNF462 ZNF470 ZNF507 ZNF526 ZNF579 ZNF580 ZNF618 ZNF627 ZNF628 ZNF630 ZNF674 ZNF703 ZNF713 ZNF775 ZNF787 ZNF827 ZNF844 ZNF865 ZNF878 ZNF92 ZSWIM4 ZWINT ZYX
